Paper: PMC5008293
Gene lists read by software from the paper's tables and supplementary files (Rummagene). Names were converted to human gene symbols, whatever the organism studied; row order is not kept.

Column: oncotarget-07-21393-s002.docx-0-Unnamed_4
Caption: successfully measured by iCOGS array or imputed. Three of them are located at 8q24 (**Supplementary Table S3**)
Genes (68): COX19, SHROOM2, AFM, SLC25A37, PPP1R14A, HOXB13, TRIM31, THADA, HTR3B, GRHL1, KCNN3, TRIM8, NUDT11, GOLPH3L, RGS17, SIDT1, ITGA6, VPS53, TET2, LDAH, EBF2, NOTCH4, SLC22A3, NEDD9, MLPH, KRT8, XAGE3, IRX4, TERT, EEFSEC, SALL3, JAZF1, TMPRSS2, TNRC6B, SIX1, TNS3, RBBP8NL, FAM111A, PEX14, TTC9, ARMC2, HNF1B, TBX1, CCHCR1, PDLIM5, RFX6, ZGPAT, MMP7, NKX3-1, GGCX, ADNP, EHBP1, SLC41A1, KLK3, CTBP2, AR, MYO6, FERMT2, NOL10, FOXP4, PHLPP2, ZBTB38, FGF10, FARP2, LMTK2, MARCHF8, MSMB, SLC22A1
